Gene lists read by software from the paper's tables and supplementary files (Rummagene). Names were converted to human gene symbols, whatever the organism studied; row order is not kept.

Genes (11): IFNAR1 IFNAR2 IRF3 IRF7 STAT2 TBK1 TICAM1 TLR3 TLR7 TYK2 UNC93B1
Column: main.nxml--Gene
Caption: light on defects of innate immunity causing susceptibility to COVID-19 and MIS-C (summarized in **Table I**)  Inborn errors of type I interferon immunity underlying susceptibility to severe COVID pneumoniaIRF7IFNAR1TLR7TLR3UNC93B1TICAM1TBK1IRF3IFNAR2STAT2TYK2MYD88 and IRAK4

Paper: PMC9951110
